Paper: PMC6599676 (part 1 of 2)
Source: Rummagene, which extracts columns of genes from supplementary tables. Genes are given as human symbols even where the study used another organism, and not in the table's order.

Column: peerj-07-7197-s002.xlsx-DEGs_of_GSE40057-genesymbol
Caption: expressed between the luminal-like and basal-like groups of cell lines and tissue samples, respectively (**Table S1**)  DEGs of GSE40057 and GSE1561  Click here for additional data file
Genes (2063): EFNA1, MCFD2, FLNA, TIMM22, NCOA7, TSPAN12, RPAP2, MPP7, ST6GALNAC2, KLHDC9, MAP7D1, SAMHD1, PAN2, CLDN11, PIK3CD, CFAP418, NPEPL1, DDAH1, C11orf24, DENND2B, WNT5B, GJA1, MVP, CSTF1, ELMO3, PLEKHH1, RAD54L, FNBP1L, COIL, CLIC1, TTC6, ENC1, EXOSC8, CTAGE9, RBM7, ZNF766, CHST2, SULT2B1, CREB3, BORCS7, ANKRD55, BIRC3, RNF114, B3GALT4, IL6, SH3KBP1, CYP2J2, ARL13B, FOXA1, EPN3, STAC, ANXA11, DHRS13, SHCBP1, MARCKS, COTL1, KRT18, SLC44A2, PTPRR, NPC2, NCEH1, B3GNT5, OASL, SLFN12, SCG5, MSRB3, AHI1, RUSC1, PXDC1, CD109, GREB1, TAF13, CADPS2, NDUFAF2, PCDH9, PRR5L, CEP89, IL1B, NAB1, RTL8C, GATA3, EDNRB, KDM7A, ITGA3, LHFPL2, DSE, RABGGTB, SHC3, RBBP8NL, BPTF, MAL2, MT1HL1, HMGN4, MLLT11, RBM4, PRKAR1A, GATD3, EIF4E3, ANKEF1, TANGO6, CLCF1, HS3ST1, H2AJ, AKAP9, KLHL29, CACFD1, CMTM4, MED8, IL15, PINX1, COL13A1, DNAJC8, ADAT1, FOSL2, MTARC1, PITPNC1, PROS1, TC2N, MACC1, POLR2L, POMP, GALNT6, SPPL3, DPH2, ZNF750, OLFM1, BRI3, DENND5A, CBX4, FADS3, SYTL5, CTH, NGF, VAMP7, CCNG2, DPH3, RECK, CFH, DENND5B, IPO11, CCDC125, CLDN4, SYBU, GCH1, TRIO, STRIP2, ERRFI1, SLC7A8, EMC1, LY96, NT5E, DENND11, DR1, CALR, PRDM1, HES4, MAD2L2, PHTF1, MSANTD3, NHSL3, LIFR, CAMK2N1, ACTR3C, DAAM1, PRR16, COPZ2, TFPI, KRT19, SERPINE2, MILR1, MMP14, IFI44, ENOX1, TLCD3A, NPNT, ABCC11, MREG, HABP4, MBTD1, PARP12, C8orf58, C1orf174, CBFA2T3, CELSR1, CMTM8, KIF21A, SPATA20, LLGL2, UPP1, PIN1, ADH5, TTC4, PLAT, MTA3, GID4, GNA12, IRX5, PTPN3, H2AC8, SEMA4A, CHD7, L3HYPDH, KIAA0040, DNAJB6, C1GALT1, SNRNP25, ANTXR1, SELENBP1, ONECUT2, PRSS16, THNSL2, STK17B, MAPRE2, TRIL, MICALL1, SPRY4, MAP3K5, SETD6, VPS41, MTSS1, SGK3, NRG1, PRODH, THRB, PPM1K, CCNB1, GBP1, NAV1, CENPV, RBM47, SGK1, ADCY3, MT1E, SPATA2L, CEP72, SIDT1, KIRREL1, RIOK1, FZD3, TMED5, BTN3A3, C1R, PLOD3, KTI12, PI4K2A, IFNGR2, HJURP, UBE2E3, POFUT4, CAVIN1, PLPP4, CFL2, CD59, HDAC9, FLRT2, GPR27, SLC37A4, ZNF680, UBE2F, UPK1A, EMP3, ZNF365, GOLIM4, B3GNT9, CUTA, SRRD, PGCKA1, CBX2, GAR1, MNX1, PBX1, TXNDC15, IRX3, TSPAN15, FBRSL1, ZFYVE21, ZBED11, STK26, ATIC, COPS3, TWSG1, CTPS1, ERI1, PLAUR, IFITM2, KIAA1586, CTSH, CLDN7, ETNK2, SNX10, TMEFF2, TRIM45, HCN3, PSMB8, MET, KDM5B, MOAP1, RIN2, SLC66A3, ZNRF2, POLR1E, RAB8B, ZFP36, CAP1, MFSD12, PRRG4, AOX1, DRC4, CENPK, MAFG, UROD, CDC50B, MIMS1, FOXF2, AIFM2, CACNA1D, MLPH, SPDL1, FAM219A, ICAM1, HSPA13, NDC80, PKIB, NXN, MIMS2, DLG3, FAM222A, PAAF1, EPHA1, BRI3BP, DNAJA4, PATJ, ARFGEF1, EPB41L2, TPST1, MANF, UBL3, ARSD, CEP95, P4HTM, AARS1, SMIM3, HLA-F, USP1, COL3A1, UTP14C, BSPRY, TIPARP, DNAJA1, CDC23, NINJ1, ZZZ3, PRKCZ, SMG8, RAI14, GRB14, EPCAM, SH3RF3, SLC2A10, IGFBP3, RABGAP1, MKS1, NEGR1, ADAMTS6, TMEM201, PAQR5, KIF2C, CDH11, RERG, PFDN6, CBR3, GBE1, CD58, KLHL15, ALDH5A1, MT1F, KIF26A, MCCC1, ZNF708, PPT2, HMOX1, STAP2, HIVEP2, DLC1, PEX11B, NOL7, SLC20A1, GLCCI1, FZD8, NCAPG, IL7, GALNT2, KAT6B, GOLGA1, PCBP4, STX2, CHPF2, ETFA, EVA1A, MMP2, TMEM254, PPP1R15B, FHDC1, ST6GALNAC6, SNAI2, HEY2, ECHDC1, JPH1, KICS2, TAF1A, PROCR, PGM2L1, NUAK1, PGR, ATP9A, DOCK7, CUL4B, PTPRG, PRKCH, CASKIN2, RAB23, PRR15L, MTERF2, EFHD1, PKD2, NREP, ARHGAP27, SACK1H, RAB1B, ABI3BP, MCOLN1, GBP3, GOPC, IFIT5, CRYL1, PDE7B, EFS, IRX4, PRAF2, CLIP2, KCTD3, IL1RAP, LPCAT2, POLR1A, ACTR3, RANGRF, THEM6, TUSC3, MSN, GXYLT2, TMEFF1, N4BP3, LDHB, AKT3, VSIG10, SAMD9, ABAT, PBLD, SKA2, TNFSF9, MGMT, STX16, AKAP12, DEPDC1, HRCT1, GAS6, H2BC21, PPL, LRRK1, FRAT1, FAM20C, TSLP, TGFB1I1, CD83, GLRX2, PLXNA2, CEP112, FGD3, COX19, SOAT1, VGLL3, GTSE1, CRNKL1, LACTB, MMEL1, PGBD1, GADD45A, SERPINB8, SLC39A4, FAT4, SUDS3, ANKRD13C, TAP2, EVPL, AK2, THAP9, PARD6B, MRC2, BEX4, BTG2, BTN3A2, TARS2, SH2D3A, LRRC8A, DOCK10, ZNF711, KRT8, VPS9D1, CCBE1, CCDC80, PPP1R18, BICC1, PLA2G12A, APOBEC3G, SLC48A1, MYO1D, ITGAL, AIF1L, MYO10, PROM2, OSBPL2, HOOK2, FBXO16, IGF2R, MRPL18, COLGALT1, IER3, TRMT1, NIPSNAP1, ZG16B, ABCA3, GNG12, FKRP, CDK6, IQCE, IL7R, FRAT2, FAM110C, AVEN, FKBP4, ANKRD46, SCYL3, GLIPR2, PLCB4, SHTN1, OTULIN, AMZ2, WRAP53, LNX1, PLRG1, ISOC1, ERFE, NNMT, MYORG, ILDR1, LSR, TMCC1, MYO5C, ELK3, SOCS3, CAV2, MGAT4A, GSTP1, ICA1, PTPN6, ATP2A3, IRF1, ERO1A, PAQR7, SPC24, SRM, SKI, CORO1C, LOXL2, CLK2, TRIOBP, PHF1, CXCL8, REEP6, EMP1, MED13L, SUSD5, FBXO30, CTSC, ZNF91, DCPH1, CHST3, ADORA2B, RBM11, ZFP62, PLAG1, SLC39A14, RAPGEF5, NEXN, GNAI1, NMT2, RAC3, DHX40, CCM2L, GPX1, ZNF14, IGFBP1, PRR3, IPO5, LPXN, SELENOP, TCAF1, ARID2, CCN1, ZMYM2, NOM1, CORO2B, BTBD19, CD151, TPD52L1, TOP6BL, MT2A, TWF2, CRACDL, SH3YL1, CEACAM6, SURF1, OXSR1, LY6K, DHDDS, ELAPOR1, STRBP, NAV2, MTMR2, MARVELD3, CPOX, PRR15, MSI2, PRXL2A, GYG2, CHRAC1, LYN, SGTB, VAV3, ZBTB6, GRHL2, KAT7, USP30, RGS20, INPP1, DUSP7, GNB5, TTC39A, BRD9, MANSC1, DCBLD1, CKAP4, XAF1, ATP6V0B, ADAP1, SHOX2, ZMAT1, PTPN14, PLSCR1, RAB15, CNRIP1, AKAP1, DFFA, GPR153, CCDC107, H3C6, EPB41L5, PTTG1, ZNF512, VTCN1, AMPD2, PACSIN1, SLC22A5, SPOCK1, CAMSAP3, SOWAHA, SMAD9, SNPH, PLPP1, FLRT3, SNX9, RIPPLY3, DYRK3, MACROD1, NAT1, IFIT3, PIP4K2C, ETV5, ARAP2, MBD3, ANXA2, VCL, TMEM150A, PLEKHO1, PLAU, FAM120AOS, MACF1, USB1, IFITM3, GPR160, UBE2S, NUDT16L1, LYPD6B, JAG1, C6orf132, C4orf46, BMAL2, FUT1, RHOV, INHBB, SHC1, TIMP1, CDC25B, CDC42SE1, MRPL10, FERMT2, FSD1, MICU3, BDH1, CDON, ANKRD28, MLYCD, ZNF253, IL32, ACSF2, SLCO3A1, SYTL1, CLDN8, PTK6, CLMN, ZNF630, SKA3, DARS2, MRPL2, ODC1, NELFCD, KIF20A, ADRB2, PLEKHF2, NOL3, ATOSA, ULK3, CIP2A, MGAT4B, TKT, ITPKB, SRARP, EHD2, LETM2, SLC16A1, SLC25A46, GFOD1, LRTOMT, SLC50A1, MCEE, TMEM41A, IGF2BP2, PM20D2, CCDC86, DYNC2LI1, KHDC1, FTSJ1, PTP4A3, CPNE3, C1S, ITGA5, ERLIN1, PDLIM2, TRPM4, PPP6R3, PIP4P2, POGZ, CLDN3, HDAC11, ATG9A, AKTIP, ZNF12, PPM1L, SERP1, NRP1, TMEM156, C1orf216, C9orf152, TOE1, FBXL16, MCTP1, ADGRL2, SMIM14, ANTXR2, VEGFC, GNE, TFF1, TM7SF2, ODF2L, PREX1, GTF2B, EPPK1, E2F7, MAP7D3, RFK, SSH3, SS18L1, PIMREG, POLH, MALT1, TPRA1, CFAP58, GLMN, MYO6, ALDH4A1, ARRDC4, STK17A, ZNF764, RGL2, PANK1, RRN3, OAF, DCXR, PINK1, RIPK4, ZNF697, DCAF11, ABCA12, INTS2, ATP10D, ABCC4, FBXL13, ZNF48, DUSP6, LDAF1, TRPC1, RMI2, DHX33, OPTN, ARID4A, C3orf70, OSTM1, PLCXD1, PLEKHA6, DNAJC25, MAN1C1, TRIM16, PKP4, TRIM22, PSMB10, PRLR, ESRP1, LUZP1, SLC9A6, AGPAT5, CDCA3, SPINT2, RBMS1, COA5, CEP164, MYLK, METTL25B, GSDME, CCDC68, KLHL13, CRACR2B, LIMK2, CLIP4, DMKN, EVA1C, XYLT2, NLRC5, ZNF518A, MYRIP, PHF19, RTN2, SLC35A1, AGPAT4, SPOPL, MAGOH, DEGS2, BLVRB, CAPN2, RAB26, SPRED1, PLCH1, RCBTB2, SH3GLB1, ARAP3, RSAD1, ZC3H6, ZBTB42, MME, MSX2, ZNF404, RAB25, SCLT1, STARD5, EVI2B, ARHGEF2, COL4A1, BNIPL, SYDE1, NECTIN3, PGAP2, TWIST2, ADAT2, ACYP1, MTMR4, ATP7B, BYSL, TMEM79, NLK, PNPLA6, NECTIN4, TNC, CCDC121, FANCF, BTN2A1, CYFIP2, GTPBP8, ERBB3, FOSL1, DECR2, PATZ1, YPEL3, SLC39A10, SUSD1, ESRP2, FAM110A, LPAR1, IFI16, SLC25A37, ZNF443, GEM, SIAH2, TGFB3, NCS1, RSPH1, P3H1, MBNL3, IFIT2, SFMBT2, FYTTD1, BEX2, GPX7, TIMP3, TAF9, AFAP1, SLC41A1, WDR46, TNFRSF1A, FGF2, FUT9, DHRS2, EIF4B, TGFBR2, SPARC, SECISBP2, C17orf100, MICAL1, DZIP1, CNFN, CXXC5, SLC67A1, CLDN12, RHOG, AXL, EN1, ARHGEF37, TLR5, INAVA, ANKH, SLC22A4, MAMLD1, ADAM12, CEBPA, DNAJB12, TNFRSF12A, MTHFD1L, ZNF385A, PLEKHM2, ANXA5, ASCL2, MORF4L2, HPSE, DTX4, PDGFC, S100P, CCDC138, TMEM45A, C11orf52, SF3B3, AOPEP, CD274, EVI2A, HSD17B11, JUN, SIK1, TREX1, CRIM1, FBXO32, CKAP2L, DYNC2I2, H4C8, MT1H, PPP1R3D, HBEGF, RUNX2, ZNF512B, POF1B, MSC, ATP8A1, OAZ3, STARD4, COBL, PAG1, MID2, PTN, GGTLC1, CENPW, FCSK, TIMP2, POU2AF3, GALNT5, SOX2, DOP1B, CMTR2, CALM1, B3GLCT, NFATC1, LRRC37A3, C11orf68, ASB8, DDX60L, C1orf115, KIFC3, PKP3, H2AC25, DNTTIP2, CCDC50, PARP4, MRFAP1L1, SRPX, ECH1, RUSF1, TRIM35, ARHGAP18, CEMIP, F3, RAB32, FSTL1, PROSER1, MIER1, UBASH3B, SH2D4A, B2M, ARHGAP39, SYNJ2BP, NHLRC3, WDR35, GAREM1, GSTO2, ARMC6, SHROOM2, EPHB2, RAB17, F11R, CRISP3, ATP2B1, UBXN8, MINDY1, KLHL12, COQ10A, E2F6, AP1S2, GPR176, TBC1D2, APPBP2, ZEB1, DDX10, MRTO4, IGFBP6, AP1G1, RPRD2, DSC2, PRPS1, SLC39A13, SDHAF1, ALDH6A1, CTPS2, ALAS1, CYBRD1, H2BC12L, RCN3, MPP1, PPFIA3, STAMBPL1, ZNF213, DOCK5, SEPHS2, KIAA1958, RFTN1, BICDL2, NTN4, CLIC3, FARSA, GRHL1, LRP12, BCLAF3, HSPBAP1, ACOT7, SCIN, TRIM37, DCTD, PSD4, RHPN2, SYNJ2, KIFC2, ZNF652, PPM1H, NUP153, TKFC, NAAA, NOD2, COP1, TPM2, C18orf54, COL8A1, C5, ZNF584, TACC1, FLYWCH2, IGDCC3, CALCOCO2, HRH1, CSTB, HACD1, NPIPB3, ZNF571, HR, MAML2, SOX13, ATP8B1, ABCG1, ARHGAP32, SGO2, NABP1, TM4SF1, SLC30A7, EEF1A2, OVOL1, CDC42EP1, HIP1R, RRAS2, FZD7, ZC3H8, SLIT2, TACSTD2, UBAP1, TMEM43, PDP1, GSKIP, COG7, ETS1, STEAP3, CRLF1, HMGCS2, ARL6, SH3PXD2B, RRP36, MED13, RPS6KA5, SGCE, SLC19A2, C1orf210, AGPS, NDUFS2, CHMP4C, SYT1, TOM1L1, ZNF607, EFEMP2, FAM171A1, ADCY6, LSM2, LMF1, ELF5, PPP1R15A, PTPRE, ZEB2, PSRC1, RNF13, ZHX2, CTNND2, IFNGR1, SLC41A3, GGCT, MTUS1, LDHA, FAAH2, PCYOX1, CERS4, PPARG, MAP2K3, HSPB1, PAQR6, CD24, NPHP1, KCNK6, LPAR2, VGLL4, PORCN, ZNF704, QSOX2, AGR3, AKT1, SDCBP, CHIC2, CD44, HAUS7, PIGK, GDPD1, CHST7, DTX3L, GSE1, CDKN2C, KCNK1, CAB39L, EPHB3, SNX27, BCAT1, MCF2L, FGFR3, SACS, ARHGEF26, ISCA1, CXCL3, PIK3C2B, SYNGR2, CTSB, ETV1, FSD1L, S100A6, OCLN, SLC5A3, FXYD3, RHEBL1, PER1, POLM, HYCC1, ARHGAP8, SEC16A, CLN3, MYDGF, TMEM45B, POLR3D, TMX3, PCOLCE2, AKIP1, ASXL1, GYPC, IFRD2, KCTD9, CXCL2, PBK, ZNF823, NOTCH3, POPDC3, TSPAN13, HLA-B, RAB11FIP1, ARHGAP24, ZNF467, NPY1R, SLC39A1, SRGN, PRXL2C, TMEM158, EFNA4, RBMS3, SDHAF3, PRR5, BOLA1, RAMP1, ZNF468, KLHL5, SLC9B2, PLOD1, ATP2C1, EPHA2, NBEAL2, ADAMTS12, MB, CA8, EFNA3, ENTPD4, ABCC5, SIK3, PIK3CB, MMAB, BDKRB1, BAK1, NXPE3, EFHD2, TXNDC16, OVOL2, GALNT3, RAB34, AGR2, EEIG1, SPATS2, IRF6, AFP, PRNP, GAK, ZNF629, NEO1, GRK5, ABHD6, LAMC1, QPRT, B4GALT5, CDCA2, ENTPD2, ATOH8, FBN1, LTBP3, FGD4, RND3, RGL1, CDC14B, CSRP2, ZNF217, DIMT1, SHFL, HOOK1, LRATD2, GRIP1, FAM114A1, ALPK2, SAMD9L, KCTD15, ANXA9, PRKCA, ZNF140, MYBBP1A, CAVIN2, ETV6, AKR1C3, BCAR3, MPZL3, RIGI, PSMB9, CAPRIN2, RTCA, NR3C1, SENP3, PLEKHG6, GFPT2, KLRG2, EFNA5, SWSAP1, SMPDL3B, TMC6, APOL6, PMVK, SLC36A4, RNF145, ABCD3, ATP2B4, CGN, SERPINB6, LSM10, ARHGEF28, ABL2, NAV3, LMNB2, NKX3-1, MAP1B, FXYD5, ST14, ZBTB41, AKR1B10, CSK, TRPS1, PLEKHA2, DLL1, ADAM19, GPR161, COL5A1, DBNDD1, MROH6, DAP, MAP3K14, CCDC82, HEG1, TP53I11, NEBL, KCNQ5, SYCP2, ACTL9, TRIB2, BCL2L12, NECAP2, METTL18, RAB3D, PPP4C, RWDD1, ZNF606, CRABP2, YDJC, EIF5A, EOGT, MMP1, TFAP2C, RAB27A, ACTR8, ACOT4, TRDMT1, GARIN5A, SLC39A11, ZPR1, SLC37A1, RGL3, CIRBP, SEC61A1, EVC, TNIP1, AKR1B1, CDC42EP3, HS2ST1, TTC28, RAB5B, VMA22, SLC25A12, SOD2, MAD1L1, LRRC8B, MYH9, ERCC6L, CGAS, GNG11, ZNF138, EPS8L1, ACTN4, EDEM1, PLIN3, TUBB6, RUSC2, P4HA2, PTK7, CCDC191, NRARP, PTS, BAG2, PLXNB1, FRMD6, GCNT2, FZD2, DNAJC22, FA2H, KLF8, ZDHHC23, MUC1, ERP27, SLC71A1, ROR1, TTLL7, SULT1A1, CRIP2, GSTO1, C19orf12, SGO1, CACNA2D3, MSRA, FOXC1, RAB11FIP4, ANO1, GID8, GLIS3, PELO, VIM, TGFB2, CFAP206, OGFRL1, PFN1, BIK, ADM, EME2, RBAK, LIF, EDIL3, ICAM3, SDR16C5, GLIPR1, BEX5, DCUN1D3, BDNF, PID1, IGFBP7, JAG2, UCP2, TJP3, LYRM9, OSBPL8, RORC, ETS2, TSTD1, STX1A, DNAJB4, PDZK1, LRP8, NAMPT, S100A2, FSCN1, ANGPT1, RPS6KA6, EID3, ARHGEF16, PLAC8, SOCS5, DOK7, CBR1, EDNRA, B4GALNT1, CCDC88C, BLNK, CNOT11, LCMT1, RELB, ELP5, KRCC1, KLHL2, KMT5B, IGSF9, PDK2, CHFR, ZNF165, ZFP90, CACNB3, TARS1, CERS6, BATF, RASEF, SRSF11, RIPOR3, CREB3L4, TPD52, FMN1, PTDSS2, ZNF655, TCF4, PSMD13, GINS2, ZNF22, ARSJ, ST6GAL1, PRUNE1, GRAMD4, ALG10B, B4GALT2, B9D2, BICD2, PER2, TFF3, STRADB, CEP85L, TMC4, FRMD5, DDX60, HTRA1, CHST11, SLC16A14, CYP20A1, LYRM4, JUP, ZKSCAN1, CPT1A, NUP155, TRAPPC6A, IRAK2, MAFF, PKM, MGAT1, EXOSC9, CPNE8, CPAMD8, CD99L2, FREM2, STEAP1, FTL, SLC10A3, TLCD1, TNFRSF10D, TFB1M, ARRDC1, NID2, STK10, NUP210, CCDC6, CNNM4, TMEM139, RSL1D1, RAB11FIP2, RRAGC, EPB41L4A, NIT1, SHISAL1, ACO1, DCBLD2, TMEM200B, CELSR2, SH2B3, SERPINE1, ACVR1, ADIRF, TMEM125, COG2, TPRN, ST3GAL6, SVIP, PARVA, ADSS1, CNTNAP1, ABCA1, PARP6, MIF4GD, UNG, SEMA3F, TSC22D3, ASAP1, BICDL1, EIF2B3, UTP15, PLSCR4, REXO2, CMSS1, LGALS1, CUEDC1, CASP4, ARFGEF3, NOL8, ITGB3BP, DSEL, CMTM3, PEBP1, ZNF692, DENND2D, TBCK, DPYD, GABRE, LMF2, TBC1D30, SLC35B4, ATP2C2, HLA-DQB1, AP1M1, NOP53, PAIP2B, RHOD, MAPT, FMNL2, PWWP3B, TMED7, AHNAK2, CXCL1, KATNAL1, MT1X, EID2B, SUCO, EXPH5, DCN, ADGRG1, FAM117A, PCTP, MRPS6, SLC7A11, MELK, MUCL1, DNAL4, PHKA2, FBXO21, PNMA2, SREK1IP1, TNFAIP3, TYW3, THAP6, MXRA7, SYNE4, SBK1, SGCB, CDH1, IL17RB, CISH, SPART, PPDPF, ZNF580, ESR1, LDB1, SPDEF, EXT1, XRCC4, EBF1, SERBP1, PPP1R13B, CPA4, HSD17B8, ARMC9, DHTKD1, SH2D5, SRD5A3, PTPN18, C17orf58, ALS2, FN1, EBNA1BP2, AMPD3, MYO1F, LRRC75B, EXOSC3, CEP15, TEX30, MICA, SYT17, ASTN2, FKBP7, KAZALD1, LEMD3, SAPCD2, ABCG2, RALGPS1, CCN2, KATNIP, MARVELD2, GOLT1B, KLHL36, GGT6, BCAS1, PHLDB2, CDS1, ZBTB47, LARGE1, ELL2, PPP2R5A, DDR1, GCLM, CALU, KREMEN1, SMIM29, ITPKC, SYNM, TTK, CLCC1, TBK1, MCAM, AFTPH, MICALL2, F12, TAP1, NME4, GPD1L, KIF16B, EMP2, PIM1, TIPE1, TUBD1, C2orf15, MLXIPL, PPP2R2C, GOLT1A, CAV1, LIX1L, THOP1, GPX8, MICOS13, MAP4K3, LAMB1, COL4A2, CAVIN3, BICD1, CLCN6, SUPT3H, PEX1, TSLIG3C, CDCP1, HLA-A, CRTAP, CRIP1, BEND6, LRBA, LCOR, SLC25A32, BRWD1, ABCF2, PDCD4, VEZF1, FKBP1A, ZDHHC2, PRRG2, VCAN, PMP22, KDF1, IGFBP2, NPC1, USP54, ZNF296, GDE1, TMEM184A, FAM174B, FYN, UBR5, S100A14, PRIMA1, RAP1GDS1, PRRX1, CORO1B, ANXA10, CANT1, KLHL21, SULT1A2, MYO5B, FBP1, TSPAN1, TGM2, NIPA1, RAD9A, MACROH2A2, CCDC28A, SLC52A3, TET3, SLC25A29, S100A3, PPP3CC, TOB1, NRIP1, TEX10, TOX2, POLI, REEP5, MYB, SEC24D, CSGALNACT2, LUC7L3, CRB3, AP1G2, ERAP1, RGS2, ESPN, YBX2, EVI5, MITF, ANK3, HDDC3, CSF2, TRPT1, HAUS6, COG4, ITPRIP, WDR36, STARD10, CYB561, RAB11A, CAVIN4, RHOH, SRXN1, NFKBIZ, TMEM39B, LAD1, CTTNBP2NL, EIF5A2, FAT1, TMBIM6, KDELR3, BMP2K, GPALPP1, MDFIC, HDHD3, GRTP1, PAK1IP1, EAF1, FHOD3, RBFOX2, NFIX, WDCP, PAQR4, PCDH18, SCG2, C9orf40, HAGHL, SPSB3, ROGDI, P3H2, PRSS8, MARVELD1, EXT2, SF3A2, DAB2, NHERF1, FST, TSR1, CD320, PDLIM4, ADAMTS3, SHANK2, HLA-C, CTSL, ZNF485, TRAF3, TNFRSF1B, FABP5, LARP6, FASN, CHM, ACSL4, PTX3, HEY1, QKI, DUSP28, TRIM59, PTPDC1, DPYSL2, CCDC78, ULBP2, SMARCD2, TGFBI, ABHD14A, ANXA1, CLIC4, XBP1, HMGA2, MTCL1, SLC26A11, RNASEL, ELF3, FERMT1, TSEN54, FOXQ1, LNX2, TNFAIP8, PPP1CA, NKAIN1, CALD1, GLRX, EXTL2, HID1, TGFBR3, IGF2BP3, ZC3H12C, KCTD12, TSPAN31, POC1B, LOX, FBXW4, TESMIN, NPDC1, CLMP, RNF182, MCCC2, TMTC2, MTMR9, LRRCC1, EHBP1, LHFPL6, TINCR, DNER, LYPD3, NAT14, MAP4K4, ALDH3B2, HSDL1, RRP9, PKP2, SLC5A6, ZYX, APOBEC3C, FUCA2, COQ5, PDGFB, SUOX, YPEL2, STING1, SPOP, MT1G, ELOVL6, CAPN7, BOP1, DCDC2, MICAL2, PLPP3, FNDC3B, NMRK1, ENPP5, GSR, SLC17A9, YRDC, APBA2, ULK1, CENPQ, ZFAND6, TENT4A, CTNNAL1, PGF, IKBIP, MISP, CCDC88A, BMP2, CIBAR1, SLC2A6, BTN3A1, APCDD1L, SSH1, HILPDA, CDC50A, ASPSCR1, IDH2, NALF2, CHDH, BCAM, C12orf75, ABHD11, AFAP1L1, TGFB1, TCF19, C8orf48, PAQR8, TMEM50A, PFAS, MPPED2, BTG3, GPR137B, TTC9, OSMR, GEMIN4, TMPRSS13, SRI, KDM2A, RAB3IP, CYB5R3, TMEM141, MTHFD2L, HHAT, SPATA13, SH3BGRL3, PHC2, RNFT1, GCA, BIN1, TLN1, UQCRC2, WLS, SLC35G2, TOMM5, SH3GL1, MAP3K20, CSPG4, SPRY2, SYK, PKIG, BCL7A, LAMB3, RRAS, SERPINH1, MXD4, ERMP1, PEX11A, VAMP3, SF3A3
